Paper: PMC7186205
Source: Rummagene, which extracts columns of genes from supplementary tables. Genes are given as human symbols even where the study used another organism, and not in the table's order.

Column: main.nxml--Gene
Caption: Overall, 37,8**4**  Top 10 Differentially Expressed mRNA Transcripts, Down-Regulated in HCM Compared With ControlsSERPINA3RASD1S100A9S100A8MT1XCEBPDZFP36MT1MTUBA3DTUBA3E
Genes (10): SERPINA3, S100A9, MT1M, S100A8, RASD1, TUBA3E, CEBPD, MT1X, TUBA3D, ZFP36
